Paper: PMC3386794
Source: Rummagene, which extracts columns of genes from supplementary tables. Genes are given as human symbols even where the study used another organism, and not in the table's order.

Column: v1.xml-Table_2-Protein
Genes (16): VEGFA, TP53, CCND1, JUN, MAPK14, SP1, ESR1, EGFR, PPARG, CTNNB1, MYC, FGF2, TNF, BCL2, CASP3, TGFB1
